Source: Rummagene, which extracts columns of genes from supplementary tables. Genes are given as human symbols even where the study used another organism, and not in the table's order.

Genes (17): DNAH5, KDR, UBR1, KAT6B, EFTUD2, LZTR1, SALL1, MYH6, ACTC1, LTBP2, BRAF, SOS1, KMT2D, SON, GDF1, EVC2, EHMT1
Column: 41431_2024_1629_MOESM2_ESM.xlsx-A-III-4-gene_symbol

Genes (7): GDF1, UBR1, SOS1, LZTR1, DNAH5, MYH6, KMT2D
Column: 41431_2024_1629_MOESM2_ESM.xlsx-A-III-4-SpliceAI_gene_symbol

Genes (7): MED13L, MYH7, CHD4, ARID1B, LTBP2, UBR1, LZTR1
Column: 41431_2024_1629_MOESM2_ESM.xlsx-B-II-1-gene_symbol

Genes (16): SON, EHMT1, DNAH5, TMEM260, SALL1, EP300, DOCK6, TLL1, KAT6A, NKX2-5, TGFBR1, SOS1, MYBPC3, GPC3, TBX20, GATA4
Column: 41431_2024_1629_MOESM2_ESM.xlsx-C-III-1-gene_symbol

Genes (7): GPC3, GATA4, TLL1, TGFBR1, MYBPC3, TBX20, SOS1
Column: 41431_2024_1629_MOESM2_ESM.xlsx-C-III-1-SpliceAI_gene_symbol

Genes (10): TGFBR1, MAP2K1, RERE, DNAH11, ELN, INVS, ARID1B, PKD1L1, KMT2A, MYH11
Column: 41431_2024_1629_MOESM2_ESM.xlsx-D-II-3-gene_symbol

Genes (7): PKD1L1, TGFBR1, INVS, MAP2K1, DNAH11, RERE, KMT2A
Column: 41431_2024_1629_MOESM2_ESM.xlsx-D-II-3-SpliceAI_gene_symbol

Genes (12): SMG9, MYH11, DNAH5, KMT2D, EP300, ZEB2, SHOC2, CRELD1, MYH7, LTBP2, NF1, KAT6B
Column: 41431_2024_1629_MOESM2_ESM.xlsx-E-III-1-gene_symbol

Genes (7): KMT2D, NPHP4, NPHP3, ELN, NF1, HRAS, FLT4
Column: 41431_2024_1629_MOESM2_ESM.xlsx-F-III-1-gene_symbol

Genes (6): NPHP3, KMT2D, NF1, NPHP4, ELN, HRAS
Column: 41431_2024_1629_MOESM2_ESM.xlsx-F-III-1-SpliceAI_gene_symbol

Genes (13): ACTC1, DNAH11, MYH6, SON, DNAH5, GATA4, KAT6A, MEIS2, SMARCA4, MESP1, DOCK6, ARID1B, KMT2D
Column: 41431_2024_1629_MOESM2_ESM.xlsx-I-III-1-gene_symbol

Genes (5): SMARCA4, DNAH5, KMT2D, CDCA7L, ARID1B
Column: 41431_2024_1629_MOESM2_ESM.xlsx-I-III-1-SpliceAI_gene_symbol

Genes (9): CREBBP, DOCK6, DNAH11, FOXP1, INVS, DNAH5, JAG1, SON, ELN
Column: 41431_2024_1629_MOESM2_ESM.xlsx-J-II-2-gene_symbol

Genes (6): FOXP1, DOCK6, DNAH11, ELN, DNAH5, INVS
Column: 41431_2024_1629_MOESM2_ESM.xlsx-J-II-2-SpliceAI_gene_symbol

Genes (13): KDR, DNAH5, ARID1B, ANKRD11, CHD4, EVC, KAT6B, EFTUD2, NPHP4, MEIS2, UBR1, ACTC1, WASHC5
Column: 41431_2024_1629_MOESM2_ESM.xlsx-K-II-1-gene_symbol

Genes (5): EVC, EFTUD2, ANKRD11, UBR1, NPHP4
Column: 41431_2024_1629_MOESM2_ESM.xlsx-K-II-1-spliceAI_SYMBOL

Paper: PMC11219983
